Paper: PMC4600637
Source: Rummagene, which extracts columns of genes from supplementary tables. Genes are given as human symbols even where the study used another organism, and not in the table's order.

Column: v1.xml-Table_2-Transcript
Genes (8): ARHGDIA CDC42 CDC42EP4 LIMK1 LIMK2 PAK1 PAK2 PAK3
